Paper: PMC7764710
Source: Rummagene, which extracts columns of genes from supplementary tables. Genes are given as human symbols even where the study used another organism, and not in the table's order.

Column: jcm-09-04020.nxml--Gene_Symbol
Caption: The following results illustrate Table 1 and **Table 2**  Autophagy-related ID of miRNA differentiating control group (normal tissue) vs. research groups (cancer tissue). Determined with nonparametric t-test with Benjamini‒Hochberg adjustmentEEF1A1PTPN22SH3GLB1PAFAH1B2PPYLAMP1CALCBULK2ATG101SNTG1SUPT20H
Genes (11): LAMP1 ULK2 CALCB ATG101 PTPN22 PPY EEF1A1 SUPT20H PAFAH1B2 SNTG1 SH3GLB1
